Paper: PMC12705655
Source: Rummagene, which extracts columns of genes from supplementary tables. Genes are given as human symbols even where the study used another organism, and not in the table's order.

Column: 41467_2025_66087_MOESM4_ESM.xlsx-CD8T_pseudotime_score-Unnamed_3
Genes (8): C12orf57, C2, C3, C4A, C5, C6, C7, C9

Column: 41467_2025_66087_MOESM8_ESM.xlsx-Supplementary_Fig_3D-Unnamed_1
Genes (7): CALCA, IL10, IL2, IL4, IL5, IL6, TNF
